Paper: PMC11696235
Gene lists read by software from the paper's tables and supplementary files (Rummagene). Names were converted to human gene symbols, whatever the organism studied; row order is not kept.

Column: 41467_2024_55204_MOESM9_ESM.xlsx-Figure_4i-layer
Genes (8): C12orf57, C2, C3, C4A, C5, C6, C7, C9
